Paper: PMC11037917
Gene lists read by software from the paper's tables and supplementary files (Rummagene). Names were converted to human gene symbols, whatever the organism studied; row order is not kept.

Column: elife-92819-fig2-figsupp1-data1.xlsx-U-Tagged_cell_mean_fluorescence_intensity; elife-92819-supp4.xlsx-Sheet2-Target_gene_locus
Genes (17): ACTB, ANLN, CDH1, FOXA2, H2BC11, KRT14, KRT18, KRT5, NCAM1, NES, PAX6, RACGAP1, RHOA, SOX2, TBXT, TUBA1B, TUBB3

Column: elife-92819-fig3-data1.xlsx-B-Clone_genotype_counts; elife-92819-fig4-data1.xlsx-A-Raw_SNR_measurements
Genes (5): ACTB, ANLN, H2BC11, RHOA, TUBA1B

Column: elife-92819-supp3.xlsx-Sheet2-Target_gene_locus; elife-92819-supp5.xlsx-Sheet2-Locus
Genes (18): ACTB, ANLN, CDH1, FOXA2, H2BC11, KRT14, KRT18, KRT5, NCAM1, NES, PAX6, PPP1R12C, RACGAP1, RHOA, SOX2, TBXT, TUBA1B, TUBB3
